Paper: PMC11295574 (part 3 of 13)
Gene lists read by software from the paper's tables and supplementary files (Rummagene). Names were converted to human gene symbols, whatever the organism studied; row order is not kept.

Column: mmc3.xlsx-Table_S3-Unnamed_7
Genes (1405): A2ML1, AADAT, AASS, ABCA1, ABCA4, ABCC9, ABCD1, ABCD2, ABHD1, ABHD15, ABHD4, ABI1, ABLIM1, ACAA2, ACACB, ACADS, ACADVL, ACBD7, ACKR2, ACKR3, ACO1, ACOT1, ACOT11, ACOT9, ACOX2, ACP6, ACSBG1, ACSF2, ACSL6, ACSS1, ACSS3, ACTMAP, ADA, ADAMTS17, ADAMTS18, ADAMTSL4, ADAMTSL5, ADCYAP1R1, ADD1, ADD3, ADGRA3, ADGRB1, ADGRF3, ADGRG1, ADGRV1, ADHFE1, ADORA2B, ADRB1, AFF1, AGL, AGT, AGTRAP, AHCYL1, AHCYL2, AIF1L, AIFM3, AK4, AKAP3, AKAP7, ALB, ALDH1A1, ALDH1L1, ALDH2, ALDH3B1, ALDH6A1, ALOX12, AMOT, AMZ2, ANKDD1A, ANKFN1, ANKRD1, ANKRD9, ANOS1, ANTXR1, APC, APC2, APCDD1, APH1A, APLN, APOC1, APOE, APOL3, APOL6, AQP4, AQP6, ARAP1, ARAP2, ARHGAP24, ARHGAP31, ARHGAP36, ARHGAP42, ARHGAP5, ARHGEF10, ARHGEF10L, ARHGEF12, ARHGEF26, ARHGEF4, ARHGEF40, ARMH1, ARR3, ARSA, ARSD, ARSJ, ART4, ASAP2, ASAP3, ASB4, ASPH, ASPNAT, ASRGL1, ATF7-NPFF, ATL2, ATOSB, ATP10B, ATP13A4, ATP13A5, ATP1A2, ATP1A4, ATP1B2, ATP2C2, AVIL, AWAT1, AXL, B3GALT1, B3GALT5, B4GALNT4, BAALC, BATF2, BAZ2B, BBOX1, BBS2, BCAM, BCAN, BCAR3, BCAT2, BCKDHB, BCL2, BCL2L12, BCL9, BCR, BDH2, BEND7, BHLHE40, BHLHE41, BHMT, BHMT2, BICC1, BLID, BMP2K, BMP7, BMPR1B, BOC, BRINP2, BSG, BTBD17, C11orf65, C12orf60, C14orf93, C16orf46, C16orf89, C16orf96, C19orf18, C19orf67, C1QL2, C1QTNF1, C1QTNF8, C1orf185, C1orf198, C1orf54, C22orf31, C2CD4A, C2orf72, C4orf36, C5, C8orf48, C9orf153, C9orf43, CA12, CABLES1, CACHD1, CACNB2, CADM1, CALCB, CALHM4, CAMK2G, CAPN2, CAPN8, CAPS2, CASKIN2, CASP7, CASTOR1, CAT, CATSPER3, CATSPERH, CBR3, CBS, CCDC102A, CCDC15, CCDC160, CCDC17, CCDC190, CCDC8, CCDC80, CCDC9B, CCT6B, CD101, CD180, CD302, CD38, CD72, CD82, CD99, CDC14A, CDC42EP4, CDCA7L, CDH20, CDH24, CDH26, CDHR3, CDKN2C, CECR2, CEP152, CEP85L, CFAP210, CFAP70, CGNL1, CGRRF1, CHDH, CHI3L1, CHKA, CHMP4B, CHP2, CHPT1, CHRDL1, CHST1, CHST10, CHST14, CHST4, CHST7, CIB1, CIMAP3, CIMIP6, CKB, CLC, CLDN10, CLEC16A, CLEC5A, CLEC6A, CLMB, CLPSL2, CLPTM1, CLU, CLUH, CLYBL, CMYA5, CNN3, CNPY1, CNTFR, COG2, COL16A1, COL23A1, COL27A1, COL28A1, COL5A3, COPS7B, COPZ2, COQ10A, COQ9, CPE, CPQ, CPSF4L, CPT1A, CPT2, CRACR2B, CRB1, CRB2, CRTAP, CRYGN, CSF1, CSGALNACT1, CSPG5, CSRP1, CST3, CTDSP1, CTF1, CTH, CTNNA2, CTNND2, CTSH, CTSO, CTXND1, CUBN, CXCL16, CXCL5, CXCR4, CYB5B, CYBRD1, CYP11A1, CYP27A1, CYP2J2, CYP3A43, CYP3A7, CYP4F11, CYP4V2, CYP51A1, CYP8B1, CYSTM1, D2HGDH, DAAM2, DAG1, DARS1, DBP, DBX2, DCLK2, DCT, DCUN1D1, DCXR, DDAH1, DDIT4L, DDO, DDX60, DECR1, DENND2A, DGKG, DGKZ, DGLUCY, DHCR7, DHRS3, DHRS4, DHX58, DIAPH3, DIO2, DIO3, DIPK1C, DISP3, DLL1, DMGDH, DMRTA1, DNAH7, DNAI2, DNASE2, DOCK1, DOCK7, DPF3, DPH6, DPP8, DPY19L3, DRC10, DSG1, DTNA, DTX1, DUSP6, DYNC2H1, DYNLRB2, EAF2, ECEL1, ECHDC2, ECI1, EDNRB, EFEMP1, EFEMP2, EFHC2, EFHD1, EFNA1, EFR3B, EGLN3, EHHADH, EHMT1, ELMO2, ELOVL2, ELP4, EMID1, EMILIN1, EML3, EMX2, ENDOU, ENHO, ENKD1, ENKUR, ENO1, ENO3, ENTPD1, ENTPD2, ENTPD8, ENTREP1, EOGT, EPAS1, EPHA2, EPHB1, EPHB4, EPHX1, EPHX2, EPM2A, EPOR, ERBB2, ERLIN2, ERMAP, ERN2, ESRRG, ETFA, ETNPPL, ETV1, ETV4, ETV5, EVC, EVC2, EYA1, EYA2, EZR, F11, F3, FADS2, FAH, FAM107A, FAM111A, FAM151A, FAM167A, FAM171B, FAM180B, FAM181A, FAM181B, FAM184A, FAM227B, FAM240C, FAS, FAT1, FAT3, FAXDC2, FBLN2, FBXL7, FBXO39, FCER1A, FCGRT, FCN2, FEM1C, FERMT2, FGD4, FGD6, FGF1, FGF2, FGFR1, FGFR2, FGFR3, FGFRL1, FGGY, FGL1, FHIT, FIBIN, FICD, FIGN, FITM1, FJX1, FKBP10, FLACC1, FMN2, FMO2, FMO4, FMO5, FNDC3B, FNDC7, FOLR1, FOXJ1, FOXN2, FOXO1, FREM2, FRMPD2, FSTL1, FSTL3, FUT9, FXYD1, FXYD3, FYCO1, FYN, FZD1, FZD10, FZD2, FZD6, FZD7, FZD8, FZD9, G6PC3, GABRA2, GABRB1, GABRG1, GALM, GALNT16, GAREM1, GAREM2, GAS2L1, GASK1A, GASK1B, GATA1, GATD1, GATM, GC, GCAT, GCDH, GDF11, GDPD2, GINS2, GJA1, GJA3, GJB2, GJB6, GLDC, GLI1, GLI2, GLI3, GLIPR1L1, GLIS3, GLUD1, GLUD2, GLUL, GM2A, GMNN, GNA14, GNAQ, GNG10, GNG12, GNG5, GNRH1, GOLGA8M, GOLGA8O, GOLGA8Q, GOLGA8S, GOLIM4, GPAM, GPC4, GPC5, GPD2, GPM6A, GPR143, GPR146, GPR151, GPR37L1, GPR87, GPRC5B, GPRC5C, GPRC6A, GPT, GPT2, GRAMD1C, GRAMD2B, GRHL3, GRIN2C, GRINA, GRM3, GRTP1, GSDMC, GSDMD, GSTM4, GSTM5, GSTT2, GTF2E1, GTF2IRD2B, HAPLN3, HEPACAM, HEPH, HEPN1, HES1, HES5, HESX1, HEY2, HGD, HGF, HHIPL1, HIF3A, HKDC1, HMCN2, HMG20B, HMGN5, HNF4G, HOPX, HORMAD2, HPDL, HPR, HPSE2, HR, HRH1, HS3ST3A1, HS3ST3B1, HSBP1L1, HSD17B14, HSD17B6, HSDL2, HTRA1, HYKK, ICAM3, ID2, ID4, IDH1, IDH2, IDNK, IFIH1, IFT27, IFT70A, IFT70B, IGDCC3, IGFBP7, IGFN1, IGSF1, IGSF5, IKZF2, IL12A, IL17D, IL17RC, IL20RA, IL2RA, IL2RG, IL33, IL6ST, IMPA2, INHBB, INPPL1, INTU, IQCK, IRAG1, IRF2, IRF3, ITGA6, ITGA7, ITGAV, ITGB5, ITIH4, ITM2C, ITPKB, ITPR2, IZUMO4, JARID2, KANK1, KAT2A, KAT2B, KATNAL2, KBTBD12, KCNA2, KCNE4, KCNJ10, KCNJ16, KCNN3, KCTD15, KCTD6, KHNYN, KIAA1614, KIAA1958, KIF19, KIF24, KLF15, KLF9, KLHL21, KLHL26, KLKB1, KNDC1, KREMEN1, KRTAP5-10, KRTAP5-9, LAMA1, LAMB2, LAMB4, LAMP1, LARP7, LATS2, LCAT, LCN12, LCNL1, LDHD, LEFTY2, LEKR1, LFNG, LGALS3, LGI1, LGI4, LGR4, LGR6, LHFPL1, LHX2, LIFR, LIMS1, LIX1, LMNTD1, LOC124902694, LPIN3, LPP, LRIG1, LRP10, LRP4, LRP5, LRRC3B, LRRC52, LRRC69, LRRC75A, LRRC8A, LSAMP, LTBP1, LTC4S, LYN, LYPD1, LYPD6, LYPLAL1, LYVE1, MACF1, MAGT1, MAML2, MAOA, MAOB, MAP3K5, MAP3K6, MAP3K8, MAP7D3, MAPDA, MAPK12, MAPK4, MAPKAPK3, MARVELD1, MASP1, MAST4, MAT2A, MB, MCC, MCRIP2, MDFIC, ME1, MED12L, MEGF10, MEIG1, MEIS1, MEIS2, MERTK, METRN, METRNL, MFAP3L, MFGE8, MGAM, MGAT4D, MGLL, MGME1, MGST1, MICALL2, MID1, MID1IP1, MKLN1, MLC1, MMD2, MMP14, MMP15, MOCS1, MOGAT1, MOK, MOV10, MPST, MR1, MRAS, MRO, MSANTD4, MSI1, MSI2, MSRB1, MSRB3, MST1, MSTN, MT1A, MT1E, MT1F, MT1G, MT1H, MT1M, MT1X, MT2A, MT3, MTAP, MTARC2, MTFP1, MTHFD2L, MTMR10, MTSS2, MTTP, MXD4, MXRA8, MYH14, MYH15, MYH9, MYL3, MYO10, MYO6, MYOM1, MYORG, MYOZ1, MZB1, NAALADL2, NACC2, NADK2, NAGLU, NANOG, NAPSA, NCAN, NCKAP5, NDP, NDRG2, NEBL, NEK6, NEK7, NEK8, NFATC1, NFATC4, NFE2, NFIA, NHERF1, NHSL1, NID1, NIPSNAP2, NKAIN3, NKAIN4, NLGN3, NLRX1, NMI, NOTCH1, NOTCH2, NOXRED1, NPAS3, NPC2, NPHP3, NPL, NPNT, NQO1, NR1D1, NR2E1, NRARP, NRCAM, NRP1, NT5E, NTM, NTNG2, NTRK2, NTSR2, NUDT7, NUDT8, NUP214, NWD1, NXPE2, NXPE4, NXPH3, OAF, OARD1, OGFRL1, OLAH, OLFM2, OLFM4, OPHN1, OPLAH, ORAI3, OSBPL11, OSGIN1, OSMR, OTOS, OTX1, OXER1, OXTR, P2RY1, P3H4, P4HB, PACSIN3, PAFAH2, PALLD, PAMR1, PAPLN, PAQR6, PAQR8, PARD3, PARD3B, PARP10, PARP3, PARP9, PARVA, PATL2, PAX6, PBXIP1, PC, PCBD2, PCSK5, PCTP, PCYT1B, PDE3A, PDE7B, PDGFC, PDGFRB, PDLIM3, PDLIM5, PDXP, PELI2, PER3, PEX11A, PEX12, PEX2, PFKP, PGCKA1, PGGHG, PGM1, PHF21B, PHF7, PHGDH, PHKA1, PHKG1, PHLPP1, PHYHD1, PI4K2B, PIEZO1, PIF1, PIGA, PIGO, PIH1D2, PIK3C2A, PIK3IP1, PIPOX, PIR, PITPNC1, PLA2G3, PLA2G5, PLAC9, PLAU, PLCB3, PLCD1, PLCD4, PLCG1, PLD2, PLEKHG1, PLIN1, PLIN3, PLIN4, PLIN5, PLN, PLOD2, PLPP3, PLSCR4, PLTP, PLXNB1, PLXNB2, PMP2, PMP22, PNPLA8, POFUT3, PON1, PON2, POU2AF3, POU4F1, PPARA, PPARGC1A, PPFIA1, PPIC, PPP1R16A, PPP1R1B, PPP1R26, PPP1R3C, PPP1R3D, PPP1R3G, PPP2R5A, PRCP, PRDM16, PRDM5, PRDX6, PREX1, PREX2, PRICKLE3, PRKD1, PRKG1, PRODH, PRR22, PRR5, PRRX1, PRSS35, PRSS56, PRTFDC1, PSAP, PSAT1, PSD2, PSD3, PSENEN, PTAR1, PTCH1, PTGDS, PTGFRN, PTN, PTPN14, PTPRCAP, PTPRZ1, PTTG1IP, PYGB, PYGM, RAB11FIP2, RAB13, RAB29, RAB31, RAB34, RABL3, RAI14, RALGAPA2, RAMP1, RANBP3L, RAPGEF3, RARG, RASL12, RASSF4, RASSF8, RAVER2, RAX, RBM38, RBM43, RBMS2, RBP1, RBPMS2, RCN1, RDH10, REEP6, RELL1, REN, RENBP, REPS1, RERG, REST, RFTN2, RFX2, RFX4, RFXANK, RGCC, RGL3, RGMA, RGN, RGR, RGS20, RHBDF1, RHBDL3, RHOB, RHOBTB3, RHOC, RHOJ, RHOQ, RHPN2, RIBC1, RIDA, RIGI, RIN2, RLBP1, RNF135, RNF182, RNF183, RNF213, RNF43, ROBO3, ROM1, ROPN1B, ROR1, RORA, RORB, RPE65, RPP25L, RREB1, RSPH4A, RUBCNL, RXRG, RYR3, S100A1, S100A13, S100A14, S100A16, S100A2, S100A4, S100B, S1PR1, SALL2, SALL3, SAMD11, SAMD15, SAMD9L, SASH1, SAT1, SCARA3, SCG3, SCGB2B2, SCML1, SCN11A, SCPPPQ1, SCRIB, SDC2, SDC4, SDS, SEC14L2, SEC14L3, SEC14L6, SEC61A1, SELENBP1, SELENOV, SEMA4A, SEMA4B, SERP1, SERPINA11, SERPINE2, SERTAD1, SF3A1, SFXN5, SGCD, SGK3, SGO2, SGSH, SH2B2, SH2D4A, SH3BP2, SH3PXD2B, SH3RF1, SHBG, SHROOM2, SHROOM3, SIGIRR, SIPA1, SIRAL1, SIRPA, SIX5, SLC10A6, SLC12A4, SLC13A5, SLC15A2, SLC16A11, SLC16A9, SLC18B1, SLC1A2, SLC1A3, SLC1A4, SLC20A1, SLC20A2, SLC25A18, SLC25A20, SLC25A33, SLC25A34, SLC25A35, SLC25A48, SLC26A7, SLC27A1, SLC2A10, SLC2A12, SLC2A4, SLC30A1, SLC30A10, SLC35A4, SLC35B2, SLC36A3, SLC38A12, SLC39A1, SLC39A12, SLC39A8, SLC3A2, SLC41A1, SLC44A2, SLC44A3, SLC46A3, SLC48A1, SLC49A3, SLC4A11, SLC4A2, SLC4A4, SLC51B, SLC6A11, SLC7A10, SLC7A11, SLC7A2, SLC9B1, SLC9C2, SLCO1C1, SLITRK2, SMARCD2, SMIM10, SMO, SMOX, SMPD1, SMTN, SMURF2, SNORC, SNTA1, SNX21, SNX33, SOCS1, SOD3, SON, SORBS3, SORCS2, SOX13, SOX2, SOX21, SOX5, SOX9, SP110, SP5, SPACDR, SPAG8, SPARCL1, SPATA25, SPATA6, SPATC1, SPI1, SPINK6, SPOP, SPRED1, SPRY1, SPRY2, SPX, SREBF1, SRI, SSPN, ST3GAL4, STARD13, STIM2, STIMATE-MUSTN1, STK17A, STK17B, STK3, STK33, STON2, STOX1, STRIP2, SUCLG2, SUGCT, SULT1C4, SWAP70, SYCP2, SYDE1, SYPL1, SYPL2, SYT17, TAF1C, TAF8, TAPBPL, TBC1D10A, TBC1D21, TBL1X, TCF7L1, TCF7L2, TDRD3, TEAD3, TEF, TESK2, TET1, TEX264, TFCP2L1, TFRC, TGFB2, TGFBR3, TGIF1, TGIF2-RAB5IF, THBS4, THNSL2, THSD1, TIGD4, TIMP3, TIPARP, TKT, TLCD1, TLCD4-RWDD3, TLCD5, TLE1, TLR3, TLR4, TMBIM1, TMBIM6, TMC1, TMED1, TMED8, TMEM115, TMEM129, TMEM132A, TMEM164, TMEM184B, TMEM185B, TMEM187, TMEM216, TMEM220, TMEM221, TMEM225B, TMEM229A, TMEM253, TMEM47, TMEM51, TMEM94, TMPRSS3, TMPRSS5, TMT1A, TNC, TNFAIP6, TNFRSF10C, TNFRSF11B, TNFRSF1A, TNIK, TNS3, TOM1L2, TP53, TP53BP2, TPCN1, TPD52L1, TPP1, TPPP2, TRAF4, TRAK1, TRAPPC5, TREML4, TREX1, TRIB1, TRIB2, TRIM29, TRIM47, TRIM66, TRIM8, TRIP10, TRIP6, TRPS1, TRPT1, TRPV3, TSC22D4, TSKU, TSPAN12, TSPOAP1, TSSK3, TST, TTC12, TTC23, TTC23L, TTC38, TTC4, TTLL4, TTLL6, TTPA, TTYH1, TTYH2, TTYH3, TUBB1, TULP3, TXNDC5, UAP1L1, UBA7, UBTD1, UNC13D, UNC93B1, URGCP-MRPS24, USP18, USP40, VAMP8, VANGL1, VAV3, VCX3A, VCX3B, VEGFA, VEGFC, VSIG10, VSIR, VSX1, WASF2, WASF3, WASHC3, WBP2, WDR86, WEE2, WFDC1, WFS1, WIF1, WNT7B, WWC1, WWTR1, XAF1, YAP1, ZBTB20, ZBTB42, ZBTB7B, ZBTB7C, ZC2HC1C, ZC3H12A, ZC3H12C, ZFAND6, ZFHX4, ZFP36L1, ZFP41, ZFYVE21, ZHX2, ZHX3, ZIC1, ZIC2, ZIC3, ZIC4, ZIC5, ZMAT1, ZMAT3, ZMYND12, ZMYND15, ZNF19, ZNF219, ZNF334, ZNF385A, ZNF396, ZNF404, ZNF423, ZNF516, ZNF521, ZNF544, ZNF672, ZNF679, ZNF680, ZNF687, ZNF703, ZNF768, ZNF784, ZNF98, ZNRF3

Column: mmc3.xlsx-Table_S3-Unnamed_8
Genes (1528): AARD, ABCC12, ABTB1, ACAP1, ACKR1, ACOD1, ACOT4, ACP2, ACP5, ACTB, ADAD2, ADCYAP1, ADGRB2, ADGRE5, ADGRF1, ADGRG5, ADISSP, ADM5, ADO, ADRA1D, ADRA2C, ADRM1, AGPAT2, AGRP, AHSP, AIP, AKAP5, ALAS2, ALDOA, ALOX5AP, ALYREF, AMBP, AMIGO1, AMN, ANAPC11, ANAPC13, ANAPC15, ANKRD1, ANKRD34C, ANKRD40, ANKRD65, ANXA2R, AP1S1, AP2S1, APLP1, APOA1, APOB, APOBEC3G, APOBR, APOC1, APOD, APOE, APOL6, APRT, AQP3, ARF1, ARF3, ARF5, ARG1, ARHGAP30, ARHGAP36, ARHGAP45, ARHGDIA, ARHGDIB, ARHGDIG, ARHGEF18, ARHGEF5, ARL1, ARL4A, ARL6IP1, ARL6IP5, ARL8A, ARLN, ARPC4, ARPC5L, ARPP19, ASB6, ASCL2, ASCL5, ASPDH, ATG101, ATG9A, ATOH7, ATP1A1, ATP1B1, ATP2A3, ATP2B1, ATP2B2, ATP5F1A, ATP5F1B, ATP5F1D, ATP5F1E, ATP5IF1, ATP5MC1, ATP5MC2, ATP5MC3, ATP5ME, ATP5MF, ATP5MJ, ATP5PF, ATP6AP1, ATP6AP2, ATP6V0B, ATP6V0D1, ATP6V0E2, ATP6V1D, ATP6V1F, ATP6V1G1, ATXN7L3, ATXN7L3B, AURKAIP1, AVP, AVPR1B, AZGP1, B2M, B3GAT3, B3GNT8, B4GALNT1, B4GAT1, BAD, BAIAP2L1, BANF1, BANK1, BAP1, BBC3, BBLN, BCAP31, BCL2L10, BEX1, BEX2, BEX3, BEX4, BEX5, BFSP2, BIRC3, BLK, BLOC1S6, BORCS6, BORCS7, BRK1, BSG, BTBD6, BTF3, BTG4, BTLA, BUD31, C10orf105, C11orf21, C11orf68, C11orf87, C14orf132, C15orf61, C16orf54, C18orf32, C19orf53, C1QA, C1QB, C1QC, C1QL3, C1QTNF12, C1QTNF4, C1R, C1orf115, C1orf122, C1orf216, C1orf53, C1orf74, C2CD4D, C3orf80, C8orf48, C8orf90, C9orf50, C9orf78, CA1, CA11, CACNA1S, CACNB3, CACYBP, CADM3, CALB1, CALHM1, CALHM2, CALM1, CALM2, CALM3, CALR, CALY, CAMK2A, CAMK2B, CAMK2N1, CAMK2N2, CAMKK2, CAMKV, CAPN9, CARD11, CARNS1, CARTPT, CASP4, CASP8, CASQ1, CBLN1, CBLN3, CBR1, CBX6, CCDC106, CCDC124, CCDC69, CCDC85B, CCIN, CCK, CCKBR, CCL2, CCN3, CCNA1, CCNB1, CCND3, CCNO, CCR5, CCR6, CCR7, CCT7, CD19, CD2, CD244, CD247, CD27, CD28, CD300A, CD37, CD3D, CD3E, CD3G, CD40, CD40LG, CD44, CD48, CD5, CD52, CD53, CD59, CD6, CD63, CD69, CD7, CD74, CD79A, CD79B, CD81, CD96, CDC20, CDC34, CDC42EP1, CDC50A, CDIPT, CDK2AP2, CDK5, CDK5R1, CDK5R2, CDKN2D, CEACAM21, CEACAM4, CEBPA, CEBPB, CEBPD, CELSR2, CEND1, CENPX, CEP170B, CETN2, CFL1, CHAD, CHCHD1, CHCHD2, CHCHD4, CHCHD5, CHGA, CHGB, CHI3L1, CHI3L2, CHMP2A, CHMP3, CHN1, CHPF, CHRM1, CHRNE, CHST1, CHST13, CHST2, CIB1, CIB3, CIMAP1B, CIMAP2, CIPC, CISH, CKB, CLDN23, CLEC10A, CLEC17A, CLEC2B, CLEC3A, CLEC4E, CLEC4G, CLEC5A, CLIC3, CLRN1, CLSTN1, CLTB, CLU, CMAS, CMTM5, CNFN, CNIH2, CNP, COA3, COPE, COPRS, COPS7A, COPS9, CORO1A, CORO1B, COX4I1, COX5A, COX5B, COX6A1, COX6A2, COX6B1, COX7A1, COX7A2, COX7B, COX7C, COX8A, COXFA4, CPA5, CPE, CPNE6, CPTP, CR1, CR2, CREG2, CRIP1, CRLF2, CRTAM, CRYAB, CRYBG1, CSF2RB, CSRP1, CST3, CTLA4, CTRL, CTSB, CTSF, CTSW, CTXN1, CTXN3, CX3CL1, CXCR2, CXCR4, CXCR5, CXXC5, CYB5R2, CYC1, CYCS, CYP26B1, CYP4A22, CYTIP, DAD1, DBNDD1, DBP, DCLK3, DCTN3, DCTN6, DCTPP1, DCXR, DDA1, DDN, DDT, DDX28, DDX54, DEDD2, DEFB134, DEGS1, DENND1C, DENND2D, DEXI, DGAT2, DGCR6L, DHCR24, DHFR, DHX58, DIO3, DIRAS1, DIRAS2, DISP2, DLX4, DMTN, DNAJA1, DNAJB9, DNAJC12, DOC2A, DOK2, DOLK, DPEP3, DPM2, DPM3, DPPA2, DRAP1, DSC1, DTHD1, DUSP13B, DUSP2, DUSP26, DUSP28, DUSP3, DUSP7, DYNLL1, DYNLRB1, DYNLT3, E2F2, EBF3, ECH1, ECRG4, EDAR, EEF1A2, EEF2, EFNA3, EGR2, EGR3, EGR4, EI24, EID1, EIF1, EIF1AX, EIF3I, EIF4A2, EIF4H, EIF5A, EIF5AL1, ELANE, ELOB, ELOC, ELOVL1, EMC4, EMC6, EMC7, EME1, EMP3, EN2, ENC1, ENHO, ENO1, ENO2, ENTPD8, EOLA1, EOMES, EPHA8, ERFE, ERLEC1, ERMN, ERP27, ERP29, ERVW-1, ETFB, ETV7, EVI2B, EVPL, EXTL1, F12, FAIM2, FAM131B, FAM174C, FAM181A, FAM237A, FAM241B, FAM32A, FAM50B, FAM9C, FASTKD4, FBXL16, FBXO2, FBXO48, FCER1G, FCGR3A, FCMR, FCRL1, FCRL2, FCRL3, FCRL5, FCRL6, FEM1A, FGF16, FGF6, FGR, FIBP, FIS1, FKBP1A, FKBP1B, FKBP8, FLNC, FMNL1, FNDC9, FOLR2, FOLR3, FOXD2, FOXO4, FRMPD2, FTH1, FTL, FUNDC1, FURIN, FUT1, FUT7, FUZ, FXYD1, FXYD6, FXYD7, FZD1, GABARAP, GABARAPL2, GABRA1, GABRD, GADD45GIP1, GAL, GAPDH, GAPT, GARIN5A, GAS2L1, GAST, GATA1, GATA3, GBP1, GBP2, GBP5, GCSAML, GDE1, GET3, GFER, GFRA4, GGN, GHITM, GIMAP1, GIMAP2, GIMAP4, GIMAP5, GIMAP6, GIMAP7, GJB1, GJB2, GJB6, GLRX2, GLRX5, GM2A, GMPR, GMPR2, GNAS, GNG13, GNG3, GNGT2, GNLY, GOLGA6L2, GOLGA8Q, GPAA1, GPAT2, GPNMB, GPR150, GPR162, GPR171, GPR20, GPR26, GPR27, GPR6, GPR65, GPR88, GPRC6A, GPS2, GPT, GPX1, GPX4, GRAP2, GRIN1, GRINA, GRK2, GRM2, GRN, GSDMC, GSK3A, GSTP1, GTSF1, GUCA1A, GUK1, GYPC, GZMA, H2AC21, H2AC25, H2AJ, H2AZ1, HAO2, HAUS4, HBA1, HBA2, HBB, HBD, HBG1, HBG2, HBM, HBQ1, HCST, HDDC3, HDGFL1, HEMGN, HEXIM1, HINT1, HINT2, HMMR, HNRNPH2, HOPX, HOXB2, HOXD1, HPCA, HPCAL4, HPS6, HSBP1, HSD17B10, HSH2D, HSP90AA1, HSP90AB1, HSP90B1, HSPA2, HSPA5, HSPA8, HTATSF1, HTR1B, HTR2A, HYAL3, ICAM3, ICAM5, IDH3B, IDO2, IDS, IER3IP1, IER5, IFI27L2, IFIT1, IFITM2, IFNAR2-IL10RB, IGFBP5, IGFBP6, IGIP, IGLL5, IGSF8, IKZF1, IKZF3, IL10RA, IL13RA2, IL18RAP, IL21R, IL2RB, IL2RG, IL32, IL7R, INAFM2, INO80C, INTS5, IRF1, IRF4, IRF6, ISCA2, ISCU, ISG20, ISOC2, ITGA4, ITGAL, ITGB2, ITK, ITM2B, ITM2C, ITPKA, JAGN1, JAK3, JAML, JCHAIN, JMJD8, JOSD2, JTB, JUND, KCNA1, KCNA2, KCNA4, KCNA5, KCNF1, KCNG1, KCNG4, KCNJ11, KCNJ4, KCNJ8, KCNJ9, KCNK15, KCNK5, KCNS1, KCNV1, KCTD14, KCTD17, KCTD4, KIF19, KIRREL2, KLC1, KLF1, KLF10, KLF16, KLHDC3, KLHL41, KLK5, KLK6, KLK7, KLRB1, KLRC1, KLRC2, KLRF1, KPTN, KRT10, KRT23, KRT31, KRT5, KRT7, KRT78, KRTAP5-10, KRTAP5-9, KRTCAP2, L1CAM, LAGE3, LAMTOR1, LAMTOR4, LAMTOR5, LAPTM5, LAX1, LCK, LCMT2, LCN2, LCN8, LCP1, LCP2, LDHA, LDHB, LDHD, LDOC1, LEFTY1, LEFTY2, LGALS1, LGALS3BP, LGI3, LGSN, LHX5, LILRB2, LINGO1, LKAAEAR1, LMO4, LOC441239, LOC730098, LRPAP1, LRRC59, LRRC71, LRTM2, LSM10, LSM4, LY6E, LY6H, LY9, LYL1, LYNX1, MAB21L1, MAD2L1, MAF1, MAG, MAGEE1, MAGEE2, MAGEF1, MAGEH1, MAL2, MALL, MANBAL, MAP1A, MAP1LC3A, MAP1LC3B, MAP1LC3C, MAP1S, MAPK3, MAPK8IP1, MAPK8IP2, MAST3, MAT2B, MAZ, MCHR1, MCOLN2, MDH1, MDH2, MDP1, MEA1, MEFV, MESP1, MET, METTL26, MFNG, MGAT2, MGAT4B, MICOS13, MIEN1, MIXL1, MLF2, MLST8, MMD, MOAP1, MPC2, MPEG1, MPO, MRFAP1, MRFAP1L2, MRPL17, MRPL34, MRPL36, MRPL40, MRPL49, MRPL51, MRPL54, MRPL55, MRPS12, MS4A1, MS4A14, MSC, MSRB1, MT1E, MT1G, MT1M, MT2A, MT3, MTCH1, MTFR1L, MTPN, MUC1, MUC12, MUC15, MYADM, MYBL1, MYCBP, MYH7, MYL12A, MYL12B, MYL6, MYO1A, MYO1G, MZB1, MZT1, NACA, NACA2, NAGS, NANOS2, NAP1L2, NAP1L5, NARS1, NAT1, NAT14, NAXE, NCBP2AS2, NCDN, NCEH1, NCR1, NDN, NDRG2, NDUFA1, NDUFA11, NDUFA13, NDUFA2, NDUFA3, NDUFA5, NDUFA6, NDUFA8, NDUFAF3, NDUFB10, NDUFB11, NDUFB2, NDUFB3, NDUFB4, NDUFB7, NDUFC1, NDUFC2, NDUFS3, NDUFS5, NEDD8, NEFH, NEFM, NEK2, NEUROD2, NFE2, NFE2L1, NGB, NHLH1, NHLH2, NHP2, NIBAN3, NICN1, NKG7, NLRC5, NLRP1, NMB, NOP10, NOP16, NPB, NPDC1, NPM3, NPTX1, NPTX2, NPTXR, NR1D1, NR2F6, NRGN, NRN1, NUDT11, NUDT14, NUDT15, NUDT16, NUDT16L1, NUDT4, NUPR2, NXPE4, OAS2, OAZ1, OC90, OLFM1, OOSP2, OPLAH, OPN1SW, OPRL1, OPTC, OR52A1, OR9A2, OSM, OST4, OTUB1, OTX2, P2RX1, P2RY8, PAQR4, PAQR9, PARD6A, PARK7, PARP15, PATL2, PAX2, PAX5, PCBP1, PCGF1, PCMT1, PCP4, PCSK1, PCSK1N, PDE6H, PDHB, PDK2, PDP1, PDXP, PDYN, PDZD11, PEA15, PEBP1, PELI3, PENK, PET100, PET117, PEX12, PFDN5, PFN1, PGAM1, PGAM4, PGAP4, PGC, PGGHG, PGM2L1, PGRMC1, PHB1, PHF24, PHLDA2, PHLDA3, PHOSPHO1, PHPT1, PHYHIP, PIANP, PIERCE1, PIGT, PIK3R5, PIM1, PIM2, PIN1, PINK1, PITHD1, PKM, PKMYT1, PKP3, PLAAT4, PLAC8, PLCB2, PLD3, PLD4, PLEKHB1, PLPPR2, PNLIPRP3, PNMA1, PNMA8A, PNMT, PNPLA4, PNPO, PNRC2, POLE3, POLR2I, POLR2J, POLR2K, POLR2L, POLR3K, POMC, POP7, POU2AF1, PPDPF, PPIA, PPIAL4G, PPM1G, PPP1R14A, PPP1R1A, PPP1R1B, PRAF2, PRDM8, PRDX1, PRDX5, PRELID1, PRF1, PRH2, PRMT2IP, PRMT6, PRNP, PROCR, PRORP, PRPH, PRPS1, PRR13, PRR7, PRRT3, PRSS8, PRXL2B, PSAP, PSG3, PSMB10, PSMB4, PSMB6, PSMC3, PSMC5, PSMD8, PSMD9, PSME1, PSMG3, PSTPIP1, PTER, PTF1A, PTGDR, PTGDS, PTGER2, PTGER4, PTGES, PTMS, PTPN22, PTPRC, PTPRCAP, PTPRN, PTRHD1, PUF60, PYDC1, PYHIN1, PYURF, RAB11B, RAB13, RAB3A, RAB5IF, RAB6B, RABAC1, RAC2, RAET1G, RAN, RASAL3, RASD1, RASL10A, RAX, RAX2, RBM34, RBM38, RBP4, RCE1, RDH14, REEP5, RETREG2, RFK, RGS14, RGS4, RGS9BP, RHAG, RHBDD2, RHBDL1, RHBG, RHO, RHOG, RHOH, RIN1, RIPK4, RITA1, RNASE1, RNASEK, RNF167, RNF181, RNF187, RNF208, RNF26, RNF6, RNF7, ROGDI, ROMO1, RORC, RPL7L1, RPP25L, RPRML, RPS14, RPS19BP1, RRAGA, RRM2, RSPH4A, RTL6, RTL8A, RTL8B, RTL8C, RTN1, RTN3, RTN4, RTN4R, RTN4RL2, RTP1, RTP4, RUNDC3A, RUNX3, S100A1, S100A10, S100A11, S100A13, S100A4, S100A6, S100A7, S100B, S1PR5, SAMD7, SAMD9, SAP18, SARAF, SBDS, SCAND1, SCG2, SCG3, SCG5, SCN2B, SCN3B, SCOC, SDF2L1, SDR16C5, SDSL, SECTM1, SELENBP1, SELENOK, SELENOM, SELENOW, SELL, SEMA6B, SEPHS2, SEPTIN5, SERF2, SERINC1, SERINC3, SERPINA1, SERPINB5, SERPINF1, SERPINI1, SERTAD1, SEZ6L2, SF3B5, SFRP2, SFTPC, SH2D1B, SH2D2A, SH2D5, SH3BGRL3, SH3GLB2, SHISA4, SIGLEC7, SIGMAR1, SIPA1, SIRPA, SIRPG, SKAP1, SKP1, SLAMF1, SLAMF6, SLAMF7, SLC12A5, SLC16A11, SLC17A7, SLC17A9, SLC18A1, SLC1A5, SLC22A17, SLC25A11, SLC25A2, SLC25A22, SLC25A3, SLC25A37, SLC25A4, SLC25A45, SLC25A5, SLC26A3, SLC2A2, SLC30A1, SLC30A3, SLC34A1, SLC35A4, SLC35C1, SLC39A4, SLC49A3, SLC4A1, SLC60A1, SLC6A19, SLC7A4, SLC8A2, SLC9A3, SLFN12L, SLFN13, SLITRK1, SLITRK4, SLPI, SMIM1, SMIM10, SMIM10L2B, SMIM15, SMIM24, SMIM36, SMIM43, SMKR1, SMLR1, SMPD1, SMPDL3B, SNAPC2, SNAPC5, SNCA, SNCB, SNCG, SNN, SNRNP25, SNRPB, SNRPD2, SNU13, SNX17, SNX20, SNX3, SOD1, SOD3, SOHLH1, SOST, SOWAHA, SOWAHD, SP140L, SPACA3, SPACA9, SPAG4, SPARC, SPARCL1, SPATA2, SPATA46, SPCS1, SPEF1, SPOCK2, SPON2, SPP2, SPPL2C, SPR, SPRN, SPRYD3, SPTA1, SRP14, SRP9, SSNA1, SSR4, SSTR1, SSTR2, SSTR5, SSU72, ST8SIA3, STAP1, STIMATE-MUSTN1, STK16, STK17B, STK26, STMN1, STMN2, STMN3, STOML1, STRADA, STUB1, STX1A, STXBP2, SUB1, SULT1B1, SULT1E1, SULT4A1, SUN2, SUPT4H1, SURF2, SUV39H1, SVIP, SYNE4, SYNGR1, SYNGR2, SYNGR3, SYP, SYT11, SYT5, SYTL1, SYTL3, TACSTD2, TAF6, TAGAP, TAGLN2, TAGLN3, TAMALIN, TBC1D10C, TBCC, TBL3, TBX10, TBX20, TBX21, TC2N, TCEAL1, TCEAL2, TCEAL7, TCEAL8, TCF7, TCIRG1, TCL1A, TENT5C, TERB2, TERT, TES, TEX264, TFPT, TGFBR3L, TGM3, THAP11, THAP5, THAP7, THEMIS, THY1, TIGIT, TIMM10, TIMM13, TIMM17B, TIMP4, TKTL2, TLCD4, TLE5, TM2D2, TMA7, TMBIM1, TMC8, TMED1, TMEM101, TMEM102, TMEM115, TMEM119, TMEM121B, TMEM125, TMEM132A, TMEM147, TMEM151A, TMEM154, TMEM158, TMEM160, TMEM176A, TMEM198, TMEM203, TMEM207, TMEM215, TMEM219, TMEM221, TMEM225B, TMEM229A, TMEM250, TMEM256, TMEM271, TMEM37, TMEM52, TMEM52B, TMEM54, TMEM59L, TMEM61, TMEM70, TMEM71, TMEM81, TMEM86A, TMEM9, TMEM9B, TMIE, TMSB10, TNFAIP8, TNFRSF10A, TNFRSF4, TNFSF8, TNIP3, TNNT3, TOLLIP, TOMM20, TOMM22, TOMM7, TOR4A, TP73, TPBG, TPBGL, TPI1, TPPP3, TPRG1L, TPT1, TRABD2A, TRAF3IP3, TRAPPC1, TRAPPC2L, TRAT1, TREML4, TREX1, TRIAP1, TRIM68, TRIR, TRMT112, TSPAN19, TSPAN32, TSPAN33, TSPAN7, TSPYL1, TSR2, TSR3, TSSC4, TSSK6, TSTD1, TTC24, TTC9B, TTR, TTYH1, TUBA1B, TUBA3C, TUBA4A, TUBB2A, TUBB4A, TUBB4B, TUBG1, TUFM, TUSC1, TUSC2, TXK, TXNDC17, TYRO3, TYROBP, UBASH3A, UBB, UBC, UBE2M, UBE2S, UBL4A, UBL5, UBQLN2, UCHL1, UCP2, UFC1, UPK3A, UQCC3, UQCR10, UQCRB, UQCRH, UQCRQ, USP5, UTF1, UTP3, VAMP2, VDAC1, VDAC2, VIM, VMA22, VNN1, VPREB3, VPS28, VSIG4, VSNL1, VWA1, VXN, WBP2, WDR83OS, WFIKKN2, WNT10A, WNT2, WNT9B, WSB2, YDJC, YIF1B, YIPF3, YOD1, YPEL3, YPEL5, YWHAB, YWHAG, YWHAH, ZAP70, ZBP1, ZC3H12A, ZDHHC12, ZDHHC23, ZMAT2, ZMYND15, ZNF524, ZNF93, ZNHIT1, ZNHIT2, ZNRD2, ZSCAN10, ZWINT
